Gene lists read by software from the paper's tables and supplementary files (Rummagene). Names were converted to human gene symbols, whatever the organism studied; row order is not kept.

Genes (5): ZNF705G DEFB107A DEFB107B UGT2B17 DEFB4A
Column: pg-31-079.nxml--Genes
Caption: genes that contained in the detected CNV loci are reported as ASD-related genes (Table **4**)  The list of genes within each CNVDEFB103BFAM90A7PDEFB106AFAM66EFAM86B3P

Paper: PMC8115735
